Paper: PMC11222121
Gene lists read by software from the paper's tables and supplementary files (Rummagene). Names were converted to human gene symbols, whatever the organism studied; row order is not kept.

Column: jast-66-3-567.nxml-Table_1-Gene
Genes (17): SPECC1L, TOX, LSAMP, AAK1, RCAN1, MUC19, ATP2B1, GABPA, LRRTM4, CNTN5, SPIDR, EDARADD, LINGO2, ST8SIA1, SMG6, HSBP1L1, TMEM9B

Column: jast-66-3-567-suppl1.xlsx-total-gene
Genes (38): COX7B2, GABPA, AMPD3, DAB1, GLUL, MUC19, TOX, HSBP1L1, MSMB, DENND5B, ARFIP1, LSAMP, SEMA6D, SPIDR, POLN, CXCL12, CNTN5, KIF16B, PLCD3, NGFR, UGT1A6, MYOM1, ANKRD44, RCAN1, ST8SIA1, DUSP6, RYR2, LRRTM4, SMG6, TXN2, SPECC1L, ATP2B1, ANAPC4, LINGO2, EDARADD, RHOBTB1, GLDN, UGT2A1

Column: jast-66-3-567-suppl1.xlsx-total-near_gene
Genes (52): MAP3K14, LUM, DLGAP1, GRK7, STIM2, TMEM106B, ARPP21, CHORDC1, NEU2, SVIL, ANAPC4, PWWP2B, SEPHS1, KCNH8, CA8, PTPN13, DYM, PABPC4L, ANKRD50, SOST, DYNC1I1, KCNK5, IGFBP4, MAPK10, OR4X1, PPP1R1C, PKDCC, SLC1A4, PRMT6, ACTBL2, CYP27A1, SLITRK5, MTCH2, ZNF804A, SERTAD2, SCIN, UNC5B, PTGFR, STK17B, RNF144A, CCDC185, NUF2, XKR6, RBFOX1, ELMOD1, PRXL2A, TIAM1, TPRG1, P2RY6, PDE3A, LTO1, KIF16B
